Paper: PMC7732609
Source: Rummagene, which extracts columns of genes from supplementary tables. Genes are given as human symbols even where the study used another organism, and not in the table's order.

Column: Table_1.docx-0-Name
Caption: R package. References of the TaqMan primers used for the analysis are provided as **Table S1**  Click here for additional data file
Genes (47): ZBTB16, RAG1, FOXO1, BACH2, ETS1, BCL11B, CD4, PRDM1, RUNX1, ZBTB7A, CD8B, IL13, ID2, GATA3, RUNX2, GZMH, IKZF1, ID3, ZBTB7B, BATF, TCF3, LEF1, RUNX3, TOX, CD8A, GZMK, IL4, TCF4, TCF12, NFIL3, PATZ1, HPRT1, RAG2, GAPDH, EOMES, TCF7, BCL11A, PRF1, RORA, IL17A, SATB1, RORC, GZMB, TBX21, BCL6, IRF8, IRF4
